Paper: PMC10585624
Gene lists read by software from the paper's tables and supplementary files (Rummagene). Names were converted to human gene symbols, whatever the organism studied; row order is not kept.

Column: main.nxml--Gene_ID
Caption: ten genes being differentially expressed (DE) between infected and uninfected fish (p-adj ≤ 0.05; **Table 3**)  Summary statistics and gene information for ten DEGs (p-adj ≤ 0.05) in liver between infected and uninfected P. fluviatilis individuals. N/A indicates unknown proteinLMNABT3A2ACSF2FABP1CADM4NRG3BCDABAPBB1IPFTCD
Genes (6): ACSF2 APBB1IP CADM4 FABP1 FTCD LMNA
